Paper: PMC11139720
Gene lists read by software from the paper's tables and supplementary files (Rummagene). Names were converted to human gene symbols, whatever the organism studied; row order is not kept.

Column: 11262_2024_2064_MOESM1_ESM.docx-3-Anticodon
Genes (7): GGT1, QPCT, ITGA2B, TBX1, UGT8, FBN2, GCA
